Paper: PMC9478202
Gene lists read by software from the paper's tables and supplementary files (Rummagene). Names were converted to human gene symbols, whatever the organism studied; row order is not kept.

Column: Table_4.xlsx-S4A-Unnamed_4
Caption: and fold change (FC) ratios (|log2FC|≥1) of the pneumonia, bronchitis, and healthy groups ( **Table S4**)  Click here for additional data file
Genes (1652): KLF11 NFS1 ARRDC4 HINFP DDX20 MTERF3 QNG1 DBR1 ING3 ATL3 RPA2 KLF13 ASTL SRP9 ANKRD9 ANGPTL1 MAF BRSK2 KLHL9 MPLKIP EIF4E TKT ELOA NMT2 NTAN1 CLCN4 CASP6 ZNF394 TCEANC DNTTIP2 SDHC R3HCC1L MBLAC2 ING2 ZW10 PABPC4 DEPDC5 NDUFS2 C3AR1 CAVIN2 STK24 SPART ISOC1 MED20 PRF1 NPR2 DYNLT2 PAFAH2 NUDT4 PNPT1 NCOR2 TXNDC16 FAM114A2 GADD45B USP48 MSANTD4 SUMO3 ETV3 RBM22 TIGD1 DPM1 AHSA1 PIGM GPR68 MRPL18 VPS29 ASB1 SRPK3 MKRN1 RAPGEF6 COPS4 SBDS UTP6 CSNK1G3 MRPL39 SCAF8 VTA1 IL31RA MYADM TMEM68 DNAJC8 KHDRBS2 FAM13A ESAM GNB1 TGFB1 MRPS31 SLC9A6 ZBTB39 AMD1 MED19 ZNF830 MED10 ABHD12 ECHDC1 PTMA FAM217B RNF185 LTO1 MEIS1 LNPEP FASTKD5 HOMEZ SRSF11 AGPAT4 RSRP1 NR1H2 YWHAG GGPS1 AHR PRKCE PLAC8 ZNF140 ZNF195 NFYB SRSF3 TMCO1 MIDN PTP4A1 ABHD17B FBXO7 ZNF765 DDX5 ZNF264 TOMM70 SLC4A1AP PEX19 ZNF823 HPS6 MAGEH1 TMEM60 DAZAP2 VIM CRLF3 IER5 ZNF875 GNL3 CYB5B RPL7L1 CITED4 AARS1 ITGB3 UBE2S S100PBP PDLIM1 CHPT1 COA3 IL10 API5 TNFRSF1A ZNF287 ANXA1 POLR3C C21orf91 RBM27 CCR2 TRMT5 PRIMPOL SNX20 TMED10 MFAP1 PHF3 GOLGA3 ZNF485 ZNF260 PPTC7 COL19A1 ZNF566 CAMSAP1 RNF32 APP WDR5B OTUB2 BOLA1 PSMD1 USP49 ESYT1 WBP11 ALKBH5 OSBPL1A MAT2B PABIR1 TSPYL1 PDCD7 U2AF1L4 ZFP37 IWS1 ZNF598 YOD1 BCL11A TP53INP2 PKNOX1 BCR LMAN2L IL17RB AEN FAM120AOS RAB2A PWP1 GPR132 MYC ARF6 PLEKHM2 CD19 NFKBIB MEAF6 GART MRPS23 SERINC3 HACL1 WBP4 CAPN5 HNRNPUL1 SEPTIN5 CEBPG ANKRD37 UHRF2 ZNF706 RAB34 ZNF585B ZNF627 HOXB3 RBBP9 CPSF2 ZNF616 POLE3 RRAGA EIF1 TRAF6 BRIX1 ORC5 HTR2B NME6 PPP1R10 THNSL1 CRAT GPANK1 PDZK1IP1 WDR89 EMD TOMM5 ACTR6 LOC102723996 PPHLN1 ZNF473 ASRGL1 SOCS6 C2orf42 LAT RTN4R NAT1 LRRC59 CEP170 HNRNPF VPS35 WDR77 SDF2 NRBF2 TOR1AIP1 PTGER4 CCDC47 PPM1D ZNF613 ALYREF CEP41 TMPO RELCH RAB29 COBLL1 METTL2A GNG7 BUD31 TBL2 ZNHIT3 ITGA2B MRPS35 BRD8 ADGRB1 KRCC1 ICAM2 PAM16 MAGT1 SYNPO TNFRSF13C ASH2L PRKAG1 AKTIP SIVA1 C1orf56 LCAT VPS26A GIMAP1 PNISR TNF TMEM263 TLCD2 ZNF383 ZFP82 SDHAF1 KCNG1 ZCWPW2 CLU FAM117B CCDC28A AP1B1 MESD RPP14 ID2 STEEP1 ESCO1 BLNK JRKL ATF1 FBXW7 COQ9 INTS13 MKRN2 SUPT16H SERTAD3 DAP SMIM15 CDC23 TFG ZNF677 ZPR1 TMEM167B GEMIN6 LRRK1 TWF1 THRAP3 NPIPB12 PTRH2 ZNF226 PHF23 TNFSF9 MED4 HDAC1 MICU2 ZNF669 MVB12B COQ3 SMARCB1 C6orf47 ZKSCAN5 BNIP1 SLC25A36 SPRYD4 EIF3L POLR1F SPRYD3 ZBTB21 SPATA2 COQ5 ZCCHC10 ZNF419 MOSPD1 NDC1 MT-ATP6 DTX3L RALA PPIF KCTD11 SERTAD2 RGCC LEO1 CCDC184 ZNF189 CS GSPT1 ZNF185 MRPL19 ARL8A GNAZ ZNF426 TP53BP2 SEH1L ACKR3 KRR1 VIT CALB1 RNF14 SIRAL1 PNRC1 BUB3 CACFD1 BTG3 TREML1 TMEM106B GTF2A1 NUP62 YIPF6 DNAAF10 RTF1 BMP2K MYL9 CD180 ASF1A ARL6IP5 ABL1 PEX39 ZNF503 NKAP WDR12 SOX15 VIL1 CD22 ATP13A1 MAPK8IP1 RAB9B PYCR2 CREBRF RGMB HENMT1 DUSP4 EXOC8 CYB5R4 HMOX2 TUBD1 MMACHC REXO2 B3GNT2 ARHGAP6 ZSWIM7 GIMAP5 CRIP1 RAD23A PKIG SAMD9 CDKN1A MUL1 PDHB PAPOLG KCTD1 SCUBE3 SYPL1 YAE1 ADAMTS10 SPN TRAPPC2 TERF2IP ZNF764 S1PR1 HOXB4 CEP290 CCDC59 RNFT1 LIX1L ARL14EP CCDC174 RBM7 JUND TRIM8 FANCF TOB1 HSF1 KIF9 TRAF7 GPR3 DFFA BNIP3 ZNF829 UQCRFS1 DDX3X TTLL5 MRPL55 ILF2 CIBAR1 CD74 IL7R TIPRL DMXL1 VPS33A TSPAN9 SH3D19 PLK3 MRPS14 GRAMD1B STRAP TOR2A MT-ND5 ACTR10 GIMAP6 RAPGEF2 TRIM65 PIGH GTF2B FEM1C MRPS18B RCHY1 SAMTOR DOLPP1 REPS1 PEX13 DDIT4 RASGEF1B C19orf12 POLR1G SHQ1 NETO1 RRP36 ZNF146 CXCR6 ATG10 MGLL CXCL5 TIPE2 ZNF470 H3C6 PSMD5 TUBB2A INTS5 SAFB ERC1 TSPAN14 ZBTB10 GP9 NFIL3 ARV1 ZNF250 TP53RK PABPC1 FAM76B PIGV EXT1 JUN STX11 RNF11 HPS1 NFKBIA FAM171A1 DIRAS1 NUP43 HLA-DQA1 GAPDH POGLUT1 C2orf69 SMU1 LRRC8B PNN E2F1 SLCO5A1 RIOK2 NGDN EXOC2 CDC5L TAF5L CTU1 HEMK2 LYSMD1 RIGI CARM1 SEC22B GORASP1 PDCD4 DENND2D KCTD5 ERBB3 HS3ST3B1 DNAH8 MRPL9 BMS1 KAT7 ZNF628 FTSJ3 RALGPS2 HNRNPL DDX18 HMGN1 ARMCX2 TAMM41 IFI16 NR1D1 IPCEF1 MAP1LC3B SLAMF6 MED11 CCT2 SCOC UNC45A CENPC TMEM128 PTGDR2 ABHD6 PIGK SYF2 EOMES YRDC PLEKHB2 HAUS3 CLP1 MRPS10 METTL13 MED28 ACTR8 GSKIP ABCF1 SLC34A3 MLF2 DAXX ZCCHC9 ZNF181 HSPA1A U2AF1 ZNF696 CKAP2 PLA2G10 CD53 RAB22A SEPHS2 PRR3 NLRP3 TMEM248 MAK16 LRRC70 CDC42EP4 TUBA1B AGTPBP1 RANBP6 ZNF789 UBE2Z AP5M1 EBF1 OPA3 ARRDC5 ISCA2 RABIF TUBA1A MSH6 NIFK RPUSD2 IL24 LFNG SPCS2 XRCC4 GIMAP4 WASF2 ZFP30 AVPI1 ZFP69 MT-ND4 CDC37L1 RAB14 RNASEH1 GIMAP7 ZNF227 LRPPRC DUSP1 TMOD3 SNAPC1 MBNL1 CRTAM C8orf33 FLVCR1 MOCS3 FOXO3 UGDH MED18 KDM5A TAGLN2 TNFAIP8 ZNF609 PRXL2C EIF4H ZNF790 TSPAN31 MAGED2 EIF4G2 XIAP DMTF1 ZNF180 CCDC121 EIF3F SREK1IP1 IL6 UBC PIBF1 BAG1 GTF2F1 ZNF780B PRPF38A OSR2 WDTC1 NDUFS1 WDR3 S100A10 COPS2 TES ZNF766 SP140 SEPSECS GLOD4 QTMAN BKGD MT-ND2 ARL4A IVD FBXO8 TXNDC9 TMEM250 MS4A1 ZC3H15 KIFBP CX3CR1 KRI1 TMEM267 CDV3 DDIT3 RMI1 HDGF JPT2 LMOD2 GORASP2 YBX3 LIN52 TSC22D3 STK17A BCL10 AATF CLK3 ZNF480 TIA1 DUSP19 METTL18 CD83 JOSD1 TCAIM ZNF143 CWF19L2 LAPTM5 FPR2 WIZ TAMALIN PEAR1 KLHL15 TUBB1 ATXN7L1 TMEM204 ERVK3-1 ERCC4 PAX5 FBXO33 PI4K2B THUMPD3 IGIP MATR3 ARHGAP12 FCMR HMGB3 ZNF487 UBA3 METTL16 ZSCAN25 BPNT1 IFT57 FGD3 PHAX YIPF4 CSRNP1 EIF2S1 MRPL46 C16orf54 RBBP4 ZMPSTE24 TERF2 PCYOX1 RARG TMEM245 TRIM58 CMKLR1 PAAF1 OLFM2 DCAF7 SLC16A13 PLEKHF1 PPIL1 TSFM MT-CO2 DDX1 PIP5K1B MRPL35 CCNL1 RBM14-RBM4 TLR8 FN3KRP KLHL14 EIF5A GALNT5 ZNF317 CCDC125 FFAR1 TSLIG3B TMEM216 DCAF13 CARD6 TAFA1 SRPRB TTC38 ZC3H12A DORIP1 CNIH4 GPR82 RPRD1A ZNF28 FHIP1B SELENOK GLE1 NRGN IMPA1 SULT2B1 SNX22 ZBED1 AMFR HLTF CCNT1 TRNAU1AP UPRT SLC30A5 TRIAP1 ARFIP1 H3-3B SCAF4 PHLDA1 DCK MRPL30 GIMAP8 MAN2A2 MYLK ZNF639 TGDS RER1 CD79A KBTBD4 MBNL2 AK6 NIPAL4 PTP4A2 CHST12 CCNY TRAF4 BYSL MED8 TMEM183A ZBTB11 RBM8A FAM53C CITED2 MIS18A NELFA ZNF614 RARS1 ZNF668 EEF2 MINPP1 COMMD2 NSMCE3 UBE2A PRKACB USP15 ZNF689 AFF3 IFIT5 WDR74 TOE1 FOSB CHMP4B ZNF563 TMEM223 ARRDC3 BLOC1S5 FXR1 SMG7 CXCL10 GCSAM IL27RA CASK CHIC2 N4BP2L1 GPN1 SMOX PTS ISCU RAB2B TMX2 HNRNPA0 CCDC85C FGFR1OP2 NCOR1 RAD23B NFE2L1 DENND5B INIP MAP3K14 EXOC4 DDX47 VBP1 BBS1 MAML3 EEF1AKMT1 TRAPPC12 ATAD1 RBBP6 APEX2 MT-ATP8 EMP1 KIF1C PBX3 FANCE THAP1 CCL4 STT3A KLF10 PDHA1 ACSBG1 ARHGDIA YJEFN3 SLC39A14 ELP4 RBM15 PITPNB ENOSF1 IFT38 SERPINB9 SIAH2 TMEM87A GTPBP4 CD99 ZDHHC1 MAPK1IP1L STRBP CIZ1 RRAD GTF2H3 ATF4 ARF1 PZP FNTA F13A1 PPP6C ZNF17 ITPRIP ZNF615 TNFSF14 HSPA5 TIMM23 DUSP11 ZNF845 PAQR3 RCE1 TFEC GCNT2 LOXL4 PTCD1 TAS1R1 ZSWIM3 IL16 MRPL44 HBEGF POLR3F ZNF222 SEC23B TEX9 MRFAP1L1 SNN PLEKHG1 MARVELD1 HMGB2 ARL4D POLR1H CMTR2 GPR171 RELA THOC3 MMADHC RASGRP3 SLFN5 UTP3 FRS2 CTNNB1 CMIP BAG5 RXRB MCMBP KLF9 PF4 TBC1D23 EIF5A2 MMAA SYS1 ZNF576 ID1 DUSP6 OSGEPL1 TAF15 EEF1E1 SNRNP40 SRSF10 CD247 MED21 WDR82 KCNQ1 TXLNA SLC18A2 NEMP2 PRMT6 PSMA6 MTNAP1 CALM3 FAM228B TMEM102 FLT3LG SGMS1 XRCC5 ATF7IP ARFGAP3 BCL7B C11orf68 ARHGAP24 AEBP2 EFCAB10 WDR6 ATG12 CIITA ZXDB NUDCD1 C1GALT1C1 TKFC KATNAL1 SIAH1 ZSCAN16 TRPS1 AKIRIN2 PARP4 IFT20 ORMDL2 RCAN2 LMF1 NRAS CISH CCL4L2 SLC35A5 BUD13 YKT6 COPB1 ZNF791 GRPEL1 SLC3A2 MRPS18C MT-ND4L BRD2 ANTXR2 PSMD10 REPIN1 ZNF132 LEMD3 TP53 BATF SLTM KTN1 MED7 CYP20A1 HMGA1 CCDC127 ITGB5 RSBN1L NT5E GUCD1 FTH1 CAPN2 NFKBIZ MOB3B ZNF69 UTP14A NDUFAF1 PLEKHF2 NAF1 CSTF1 DIPK2A SRSF7 ZNF200 CTR9 AARSD1 YIPF5 TRIM21 P3H4 STAM TRAK2 SPRING1 ZNF850 RNF34 AP4S1 OGFOD1 SDHD ZNF526 CTTN C3orf38 C1orf74 NFKBIE ZNF561 CHAF1A PDE12 LCORL GPBP1 VPS51 CBX4 ALDH5A1 THTPA FASLG FIZ1 ZNF836 MRPL13 CD2 RRN3 TRIB1 COG6 TRIM56 SRP54 ZNF773 ODC1 MIMS1 TAF13 SHLD3 PLK2 ARL5B SMIM18 EAF1 UMPS PEX11B ZNF547 VPS41 DUSP10 SERTAD1 CCDC71 RUNDC1 KLHL11 ABCB4 ZSCAN22 MAP1B IGSF9 SRSF1 PRKCSH ZNF512 LRRC57 ZNF385A PIM3 GNA15 PALS1 TRAPPC9 ZNF284 CRLS1 SEPTIN9 CYBC1 RAPGEF1 CAAP1 FOXP4 KTI12 ZNF574 FAM124B ABLIM3 PPP1R15B COPB2 RBM4 ZNF549 RSRC2 SF3A3 ELMO1 ELAVL1 ZBTB24 VAMP3 TCTN3 RPP30 ZNF234 SRF PTK2 RND1 PUM2 SIT1 RNF2 MARCHF7 EIF5B POLR2B ARL1 CEP20 CD248 IRF2BP2 CLIP2 RIMOC1 STK38 OSER1 ZFAND2A GALNT10 MTURN TSNAX S1PR4 SEC23IP USP27X PCED1B TMEM186 MIF FSAF1 LAMTOR3 MYBPC2 FARSA SLC29A4 TRIM27 TRIM59 MAD2L1BP EIF1AD HIF1A CCDC50 BACC1 RNF139 URGCP MIMS2 LAMTOR5 MINDY3 IFNG RBBP5 ASAP2 TTC7A NCOA5 CCR7 CCM2 RPUSD3 GPN3 LRRN3 ZNF420 NLRP7 GNAS RNF25 R3HDM1 ZNF544 DDX56 LY75 RNPS1 ZNF737 TTPAL ENC1 HLA-DQB1 EHD3 PLP2 SMAP1 RBM5 ATF3 DHFR2 ARL6IP1 UBLCP1 TENT5A C17orf75 SLC16A1 ZKSCAN4 RBM6 COPS7B DCPH1 PIGA TAF3 EIF2B5 KIN ZNF530 LPXN HSP90AB1 BAK1 BAG3 SREK1 FAABTP CELF1 YPEL5 CASP10 ZSCAN26 SDE2 DNMBP USP6NL E2F4 ZNF626 RGS1 RPS10 TBCD HS1BP3 TERF1 GLS CFAP210 FZD6 PGRMC1 CMTM5 P4HA1 RIPK3 BMF STYX SLC15A3 FBXO48 ZNF623 ZNF440 CRELD1 ATP7A INSIG2 SLC24A3 MT-ND1 PM20D2 ZBTB1 METTL23 NAP1L5 P4HB GAN KCNAB2 PTGS1 FAHD1 NFE2L2 ZBTB20 PNMA1 LYSMD2 SLC25A17 EIF5 KNSTRN KDM2B ATPSCKMT MCM9 SLC39A6 PPP1R15A TEFM SLC35E3 NIBAN3 KCTD10 OTUD1 APOL2 ZNF800 HDIP1 B3GALT2 HNRNPH3 RBM12 SNRPB SRP68 LRRFIP2 HERPUD1 DNAJB1 SMAD9 TBC1D24 PPP1R8 PET100 AKAP9 PSMA3 LBR EAPP PLRG1 PNOC SMIM3 GPCPD1 ALDH8A1 RABGGTB STOM TBC1D22B ZNF486 PGBD2 DNAJC2 CHCHD3 HNRNPA1 ZBED8L SNAPC2 CNOT4 RALY CCR4 ZNF786 ZBTB6 RPP40 ZNF543 SPRY1 AMMECR1 WASL TADA1 SNX13 TRAK1 CD40LG LRR1 RPL17 BTAF1 DUSP14 EXOSC3 CPNE1 ARCN1 ZNF225 ARHGEF4 NME7 NUCKS1 CNPY2 MT-CO1 TNIP1 ATG4C AGFG2 TCEAL1 CAPZA1 CSE1L DOCK8 NAP1L4 TRMT10B CETN3 ZNF816 MT-CO3 FUBP3 DUSP5 KRABD4 IRAK1 PSTK TGIF2 PIGN KCTD3 RAB11FIP1 TBC1D22A MPHOSPH10 MOAP1 C11orf65 GAS2L1 TUBB4B CNTRL SERPINE1 ZNF30 DDA1 SFPQ RABL3 PXDC1 DENND1A MOB4 SERINC1 WDFY4 AIFM2 UQCC1 TTF1 ZNF230 GPRASP2 DMTN MED30 DARS2 SLC25A3 CPEB3 PTPN1 MRPL50 CLCN7 LRIF1 TUBA1C MAPKAP1 RRP1B OTULIN LEPROTL1 N4BP2L2 NCR1 BNIP3L PNRC2 KLHL22 GIMAP2 GTF2E1 FADS3 RTP4 CSKMT GNA12 C4orf46 ZMAT2 TTC7B THUMPD1 UTP14C RASAL3 EPC2 ZCCHC8 ACTL6A SPARC MTRFR CFL2 TRIM5 PYROXD1 ANAPC7 RNF26 CLK1 IL12A TCEAL8 PUS3 HSPH1 GALNT2 CD3G ZNF22 CCNE1 APOBEC3C TRMT1L C14orf119 FICD HSDL1 ZEB2 CCDC97 RBL1 BANK1 PELI3 STIP1 GNAL HNRNPDL PRKCG VTI1A PSMD7 OBI1 RAB33A BBS10 CXCL9 RPF2 GPKOW TSPYL4 VPS72 MAF1 NR4A2 TOR3A OXSM YPEL2 TYW2 VPS4B MCL1 MAP4K5 MARCHF1 KLF6 GCC1 ZNF416 TVP23B BTRC PYGO2 SESTD1 LYRM7 TOR1B RNASEL HNRNPU GMFB PAQR8 BHLHE40 METAP2 CD69 RETREG3 ELP2 C15orf40 ARID1B SYNGR3 FAM53B TRAT1 GABARAPL1 CCDC69 IARS1 ZBTB38 PRPF4 KPNA6 ABRAXAS2 COG4 PRRC1 SACM1L CRYGS ARHGEF18 GRIN3B SZRD1 MEX3C TRA2B TRPV2 TUBB6 ADAM28 VEGFA SRSF6 CPNE3 RORC MAFF FUT4 DKC1 ZHX2 HSPA13 FUT2 RAP2C BCLAF1 ZNF583 ARHGAP21 KDSR JRK PTGES3 ZNF671 GPR65 NECAP1 MYLIP EIF1B ZNF320 GZF1 ARHGAP44 METTL6 UBTD2 LDLRAP1 MYO5A TAS2R4 KLF4 ATXN1L AFG3L2 SLC25A53 HNRNPK GPATCH4 ZNF404 AASDHPPT HACD3 PSMA2 DNAJB9 STIM2 SEC62 FBXL12 NXT1 LCMT2 MARCKS ADH5 C10orf95 CDC42BPB CCDC126 ZFP1 GGCX NOG SKOR1 MID1IP1 TIPARP IMP3 OSBPL10 IKZF5 CBY1 GRWD1 LMNA RGPD2 CFAP20 RLN1 VPS54 IRF2BPL GTPBP10 LPAR6 FAH ZCCHC7 PPP1R2 FOS ZNF557 TIMM21 FCHSD2 RBM25 PRDM2 OMA1 FAXDC2 LBH KBTBD8 CISD1 ZNF281 SF3A2 ZNF506 SLC25A12 PER1 RANBP2 CDC123 B3GAT2 ELAC1 KRTCAP2 AFG2B CXCL1 TTC9C ZNF701 MEAK7 HSPA8

Column: Table_4.xlsx-S4A-Unnamed_8; Table_4.xlsx-Sheet1-MED4-AS1
Caption: and fold change (FC) ratios (|log2FC|≥1) of the pneumonia, bronchitis, and healthy groups ( **Table S4**)  Click here for additional data file
Genes (395): CDH1 CDC25A MAFG DTX3L ANLN GBP1 PPIP5K1 DMWD CAPN10 CCDC125 IKZF2 CST7 TNFRSF1A KIF21A KIF4A PON2 COPA LGR6 SOCS3 TBX21 CAMK2N1 ATP6V1A GK5 RUNX3 PAQR6 FAR2 IL6R PLEKHG6 ARL11 DYSF ERLIN1 AP5B1 RALGDS PITPNC1 ARL4C KIF18B INTS6L E2F1 ZG16B GBP4 SRSF7 ACP2 KCNJ2 ZDHHC14 C1orf21 MTHFD2 PADI2 ERGIC2 AKR1B1 SYTL3 GTPBP1 FOSL1 EBF4 DCLK2 SPHK1 MICU1 FCRL6 F2RL1 ABCA5 DOCK8 BEST1 C1GALT1C1 AIM2 TGFB3 ACTR1B ADAR PZP SIGIRR VPS4B ZYX ORC1 ZNF341 CHIC1 ALAS1 TRPM2 NFKBIZ CHUK FMNL3 PRKCH CLTC TPM4 LMNB1 MLF1 KLRB1 GATA3 AJM1 PDGFD APOA2 UBE2J1 PADI4 FAM20A RGCC TOR1AIP1 ZNF83 CEP78 ZBTB14 FANCA PLEKHO2 ELL2 ZAP70 GINS2 PIM1 NCALD DYNC2I1 LBR RPL3 CRIP2 ARF4 ZFYVE28 SAMD3 OPTN RAB1A TFDP2 DRAM1 GBP2 ITGA7 AKT3 CHMP5 PAFAH2 PRKAG1 DOK3 GCA CTSW P2RY8 CD1C JADE2 POFUT4 STAT5A FCER1A SH2D2A ETF1 PKMYT1 GTSE1 TTLL1 ERCC1 CTSD CFAP20 ESPL1 NDUFAF1 EGR2 CASP10 ARRDC2 KLRF1 PODN CDT1 CDK1 NKG7 BRCA1 NFIL3 VMP1 SMTNL1 FBXO7 JAZF1 TLR8 APOL2 VDR DPYD LRRK2 LAMTOR3 FCGR2A CPSF2 APOL1 ABCF1 WNT1 PANK2 MAPKAPK5 E2F2 EWSR1 CRY1 AFAP1 SIRPA TLR1 CARD6 LLGL2 TMEM33 ATP6V1B2 CD177 CEBPB ERO1A IL15RA CITED2 LPCAT1 APBA1 DDX51 IRF2 WNT10B SULT1B1 PTPN4 NDUFA10 FPR2 GALNT10 CMC1 NSMCE3 CLEC12B C1QC MT2A TAP1 TRAF1 PLAUR HNRNPA0 CACNA2D2 TNFSF10 TXNRD1 KLRD1 STAT4 TIGIT UNC45B MARCHF9 ADCY9 MSRB1 IL5RA MBNL2 PCNX2 NDUFV1 ABI2 STAT2 ACSL1 THOC1 CDIP1 LPCAT2 PDZD4 DOLPP1 S1PR5 ALPK1 TOX KNSTRN SLFN13 BCL3 WSB1 SYNE1 GOLPH3L LHFPL2 NDRG2 ZMYND11 ZNF558 PYHIN1 CGAS ECI2 IRF1 SMPD3 ZNF248 NMI EIF4A2 PNMA1 RRP12 PLEKHA1 NECTIN2 SRP54 ATP6V0A1 CTSA NSMF SEZ6L BMI1 TOR4A RASSF1 NT5DC1 FGFBP2 RABGAP1L SMIM15 TDRD9 TLR4 PRRG4 TARS3 SSBP3 CCDC102A SYTL2 MTARC1 PHLDB2 PPP2R2B RBM47 SLC35F6 CCL5 COL6A2 GYG1 CD247 ACSL4 MYBL1 IFNAR1 ZWINT LUC7L GNG2 CCDC47 TRAFD1 MCMBP IGSF6 ATP6V1C1 NPL ARHGEF9 CA5B PRSS23 CSF2RB ZMPSTE24 ST8SIA4 BCR PLEK FCAR DHRS3 NAIP NAPA PFKFB3 CENPT SCARF1 ABCA1 KIF14 AUTS2 TUBB2A SRSF8 PSMA4 DNAJC5 NEMP2 FAM124B CCR2 FCGR1A ODF2L NFKB2 RGS9 CARD11 COPB2 SLC26A11 HLCS CYTH3 CAPZA1 CRIP1 IL6 MOAP1 G6PD HEXIM1 FYN PARP9 PCBP4 XCR1 AGPAT4 C3AR1 PIM3 MAGEE1 CROT CDKN3 CDC6 SIRPB1 TMEM165 ADGRG1 FRMPD3 CDHR1 LUC7L3 DTHD1 STAT1 ENHO ZNF831 LIPM PSTPIP2 IFNGR2 TLR2 BORCS8 SOD2 RSRP1 SLC4A3 SBK1 TGFBR3 SMAD7 ZBTB1 PIP4K2A NADK SPON1 TSEN54 CANT1 MGST1 GZMB CASP4 CDK8 AURKB MXD4 MATK FPR1 ICAM1 MTERF2 TLR7 GZMM ADAMTS2 HP PRSS22 ATP8A1 UBE2C VCP CCDC92 LRFN2 TNFRSF10D NCF1 TMEM134 DDX5 RNF139 MAP1S ST6GALNAC6 SMU1 ASH2L GK
